Gene lists read by software from the paper's tables and supplementary files (Rummagene). Names were converted to human gene symbols, whatever the organism studied; row order is not kept.

Genes (10): CD27, CD4, CD69, CXCR6, IL13, IL17A, IL4, ITGA1, ITGAE, PTPRC
Column: LIV-46-0-s001.docx-0-Antigen

Paper: PMC13639376
